Paper: PMC5049978
Source: Rummagene, which extracts columns of genes from supplementary tables. Genes are given as human symbols even where the study used another organism, and not in the table's order.

Column: main.nxml--Protein_symbol
Caption: All 21 aspirin-responsive proteins, including MYL9, were correlative of platelet function (Fig. 2D and **Table 2**)  Correlation with platelet function and change in response to aspirin exposure for RUNX1 regulated platelet proteinsFLNAF13APDE5ASH3L2ILEUPGH1VDAC3JAM11433FNP1L1CALD1PRDX6LEGLTBA4ASDPRLTBP1MYL9TAGL2PLF4TPM4TBB1ACTN1
Genes (12): CALD1 F13A1 FLNA VDAC3 CAVIN2 ACTN1 TPM4 PDE5A PRDX6 LTBP1 F11R MYL9
